Paper: PMC9566605
Source: Rummagene, which extracts columns of genes from supplementary tables. Genes are given as human symbols even where the study used another organism, and not in the table's order.

Column: v1.xml--Antibody
Genes (8): STT3A IFT25 ELF3 LDHB PICK1 DDX6 PRICKLE1 RPS15A
